Paper: PMC10807058
Source: Rummagene, which extracts columns of genes from supplementary tables. Genes are given as human symbols even where the study used another organism, and not in the table's order.

Column: 12985_2024_Article_2289.nxml-Table_1-Genes
Genes (8): CCNA1, CCNB1, CCNE1, CDK1, CDK2, CYP11A1, CYP19A1, GAPDH
